Paper: PMC3675828
Source: Rummagene, which extracts columns of genes from supplementary tables. Genes are given as human symbols even where the study used another organism, and not in the table's order.

Column: supp_M112.023754_mcp.M112.023754-2.xls-Table_S1-Human_orthologs
Caption: Supplemental Data
Genes (2462): EIF3J, GOLT1B, BTAF1, CRNKL1, YJU2B, RPS26, UTP11, WDR83, CNTRL, LSM14A, COQ9, COPZ2, LARS2, SLC35H1, RPL24, ADHFE1, MRPS7, SORL1, UQCRFS1, RPL17, PEX13, ATAD1, SNAP91, UBE2J2, GPATCH1, GAMT, GLDC, POLD1, RSL24D1, EMC7, RPS15, TIMM21, EBNA1BP2, ATP6V1H, NOC3L, COX14, SAE1, USP5, DPY30, ARPP19, DDB1, GGT5, DGAT1, RPP40, CNDP2, EIF3H, DDX55, UBE2M, UBE2G1, KDM5B, RHOC, SNX12, ARPC3, ESYT2, AP3D1, EIF2B4, CENPO, MTFMT, C1QBP, KDSR, LAS1L, SH3GL1, HSD17B1, PRPF40B, RPL23, TM7SF2, VPS36, LRRC57, SKIC8, DCAF7, EIF3B, POLR2G, TRRAP, POMT2, DHODH, GIGYF1, SNRPD3, RPL7, PTGR2, POLR1H, CNOT9, OXR1, CUL4A, PRPF18, MRPL41, UBQLN2, DDHD2, TEX261, NAXD, GAPDHS, CSTF1, PHYKPL, TP53RK, VPS28, AAR2, ENDOG, CUX2, WBP2, TOP1, TOPBP1, TRMT112, PFKP, COG6, DCAKD, ELP1, FRYL, RPL26, ABT1, HBS1L, TM9SF2, CMPK1, NOP10, GALK2, HYOU1, PXMP2, EXOC1, GSTT2, UBE2V2, CDK9, ARMC8, PRPF4, VPS35, UBA2, DDX27, RPL28, KIF20B, ADCK5, B3GALNT2, AFG1L, AP3B1, MRPL33, ZMPSTE24, SPR, WDR12, TRMT6, BRSK2, RRP8, HPRT1, TIMM22, NOP14, GNL2, PYCR3, XRCC5, FTSJ3, VPS53, HGH1, N4BP2L2, NASP, MED20, ELOVL5, CEPT1, TXNL4A, TTC39C, ASF1B, RPS15A, MLST8, SCAP, NAP1L4, IMPDH2, HIP1R, PANK4, WDR44, UTP18, KCNAB1, FDPS, ATM, NUS1, GORASP2, RAB5C, WARS1, UPF2, ARCN1, ATP8A2, NDUFV2, NIT1, CBX5, RPL7A, SPC24, TYW1, AHCY, DNAJC19, TRAPPC5, ARIH1, CYP51A1, MICOS10, UBE4B, VPS29, EXOC4, TXN, CHMP2A, ASNS, WAS, POLR1C, GOSR2, POLR1F, YWHAG, SLC25A16, UMPS, GID4, PRPF31, SOD1, NAPB, MBOAT2, UPF3A, GPN2, DPEP2, RRP12, ATP6V1C1, WDR36, VPS39, TACO1, PARK7, AP1M2, GLRX5, CHN2, ACTL7B, TOMM20L, ASNSD1, GPCPD1, RRM1, MRPL44, WDFY3, CWC22, SLC7A4, ESPL1, RRS1, JRKL, NSMCE4A, ALAD, SRRT, RPL4, GFM1, SEC24C, IFRD1, NXF2B, TSEN2, PGM5, SUPT16H, ESF1, HMGCR, USP4, HK1, GMPPB, UFD1, SPCS3, SF3B2, SMC2, RPP30, H2AZ1, RPS27L, PNP, CHCHD4, REXO2, EMC1, PCBP1, HIRA, UBR1, DHDDS, PLPBP, DHX37, HAO2, POLR2J2, RGP1, PELP1, MSTO1, ERMP1, DUS2, DDX3Y, TBC1D4, KDM6B, CDCA8, HDHD3, SIRT1, NUP98, XPA, MAN1B1, HSPA5, DENR, RPL13A, DYRK3, NOM1, PASK, TAF7L, ATP5F1B, PHF12, MCM5, TAF1L, NADK, EDEM1, TUBA3E, OSBPL10, PLA2G4A, AIFM3, NAA25, TUBGCP2, THUMPD1, PDCD2, NOL12, SRPK2, EPC2, CWC27, ATP13A1, NAT10, FAU, VPS16, AGPAT1, MAK16, IWS1, SCYL1, RAB1B, POLRMT, LCAT, UTP4, RPS11, UQCRB, RPL13, ESYT1, SEC61A2, SMN1, TIMM17A, PATL1, MTX1, CKS2, POLR3K, DNPEP, RBM34, UBE3D, STX5, DOP1B, INO80B, GYG2, PSMB6, SCFD1, RPN2, AURKAIP1, CHAC1, SF3B4, MRPL1, LSM4, SEC14L3, REEP5, AKR7L, SLC47A1, GCSH, BUD31, EXOSC8, LIPT2, ABTB1, ASS1, SRR, CENPH, SF3B5, MSH6, RNGTT, TMED9, CWC15, PFKFB3, SGK3, ENO2, DCP2, FH, DR1, PAQR3, NOC2L, F11R, EIF1AD, NEDD8, EIF2B2, CNOT1, CDC50A, XRN1, PINX1, POLR3C, PSMC2, RUVBL1, SMPDL3B, SF3B3, FCF1, WDR48, MRPS16, POLR2B, RPL37A, UAP1L1, NUP54, TAF11, ALLC, PRP4K, TADA1, PAK3, VAPB, NUP62, GRAMD1B, TOM1, WDHD1, SCYL2, STK38, PRPF3, MTAP, RHEB, POMP, PRPF38A, KYAT1, ATG3, TOM1L2, ENOPH1, DNAJC17, DOHH, BUB3, NACA, HAT1, PC, SSRP1, DEPDC5, ELOVL2, GTF3C2, DIMT1, HEATR3, MYBBP1A, ATP10A, RPS12, RPS10, RTF1, EIF4B, SEC13, RPL6, CARNMT1, SFXN5, REEP1, VPS13A, EXOC8, MINDY1, GNB4, RPS25, PM20D1, ATPAF1, MRPL12, ARF6, RPL18A, TPT1, DPH5, UQCRQ, GTF3C3, XPNPEP1, GPT, MRPL9, TOMM40L, VPS72, PWP1, CPSF4L, AADAT, ISCA1, HACL1, AHSA1, MCUR1, POP1, ANAPC4, CRYM, TIA1, AATF, NOP53, IDNK, TAF4, SNRPD1, USP12, MOB3C, MT-CO1, MRPL3, NIFK, ELP2, POLE4, ABCC6, TMEM201, COQ8A, SNRNP40, CHN1, DCAF13, WDR3, DNAJC9, ZC3H3, VPS18, ARRDC3, ADH7, PRPF8, UCHL5, PEX16, SQOR, MPPE1, RBBP7, MT-CO2, NSUN5, GPX7, ATP6V1D, LSM6, CORO1C, TAF9, OCRL, GUF1, HSBP1L1, ELP4, ING3, MAD2L1, DNAJC2, SIL1, RMI1, MCM3, CTNNBL1, SRRM1, RPL35A, PRIM2, ARFGEF1, GUK1, ADA, AARS2, SYVN1, GTF2A2, CAND2, TSEN34, TIAL1, OLA1, ORC4, KIFC1, TRAPPC1, YARS2, CYB5B, GLUD1, OPLAH, SLC35E1, BIN3, STX8, EDF1, EPS15L1, SDHC, TADA3, MAPK14, MRPL2, GLRX, DPH2, THNSL1, DNAJC11, DNAJB14, EIF4A3, SPTLC2, HSD17B2, YJU2, SNRNP27, FTSJ1, SF3A3, ZPR1, GDPD3, SPAST, GALE, MRGBP, IMP3, USE1, SUPT20H, DDX47, PTRH2, SRP68, LENG8, TMEM63C, WAPL, IAH1, PPP6R3, PSMD12, STAG1, RIC8B, ANKZF1, TIMM44, ULK3, GCLM, CAD, ORC6, PPIL1, POLE3, PAM16, ATP6V1F, SHQ1, PCBD1, CHEK2, CLPB, PDS5B, VPS13C, DCXR, TRAPPC2L, PNPO, RPS18, SLC25A33, RPN1, ZFYVE16, NOP9, CCT3, STRIP1, NOL9, RNF40, TIGAR, G6PD, XPO1, RBBP6, ABCF2, AP2S1, GTF2B, FNTA, XAB2, TOMM22, POP4, TMED2, ADI1, RICTOR, BCCIP, SLC17A5, U2AF1, METTL1, PI4K2A, MPI, POMT1, MON2, KAT2B, CHMP7, TXNDC17, SEC63, THADA, CAPZB, ABCC2, SEL1L3, FECH, MTHFS, MRPL22, BNIP1, DCUN1D2, SETD1B, ERO1A, COX4I2, ARF3, SLC25A1, PFAS, DDX10, QTRT1, CENPK, KIF22, ASCC3, MRRF, SDAD1, RANBP3, PEX11B, GBF1, COX6A1, WBP11, DUT, POLR1E, TRAPPC3L, CCNT2, METAP1, HSPE1, DNAJC8, CENPI, RAB11A, CAMKK2, LPIN3, NAE1, NAA50, OSGEP, TSC2, METTL8, MRTO4, MTMR7, ALG12, PRELID1, COG8, OMA1, GDI1, PRMT5, TBC1D8B, RPL36, HNRNPUL1, AMMECR1, SYF2, PIGS, RPL18, CYB5R1, TENT4B, MSMO1, ARFGEF2, MTHFR, PITRM1, MIS12, SPHK2, ARHGAP25, RAB7A, SMC5, HDDC2, ZC3H14, CSNK2A1, SYNJ1, GMPS, ATP5PO, ATG101, COQ2, ABCB10, NPLOC4, SUMO1, SLC17A8, ALG14, PIGO, D2HGDH, USO1, SRP9, HSCB, KMT5B, VPS26A, TBC1D1, SUN2, CAPZA2, PCSK7, VMA12, PSMA4, IST1, SMARCA4, CAB39, CNOT6, ABHD13, PPT1, SLC7A2, SF3A2, TIMELESS, ADAT2, RPL8, PPAN, PUS3, UQCRH, PNKD, EFTUD2, GRPEL2, UBE2NL, UBXN1, SPCS2, WARS2, POLR3H, RNF181, GTF2E1, PDXP, GTF2H1, RPL31, NAT9, C2orf76, KIF18B, TPI1, THOC3, DDX31, LSM3, MRPS15, TACC1, AP1G1, RPS16, PSMA7, YOD1, RB1CC1, PFDN4, MED22, RPL39, ARHGEF3, PRPF6, XPOT, EXOSC2, ALG13, TYW3, TMED5, SART1, BCAP29, CSTF2, PSMD11, BRIX1, ACTL6A, ABHD11, RPL10, LONRF1, LCLAT1, HLTF, ARPC5, DDX5, NGDN, THOC1, DESI2, DYRK1B, PSMB8, SEC62, PCYT1B, DUS4L, ECD, NAP1L2, PDCD11, PNO1, FBXL20, CPSF2, ERCC2, INO80, GFM2, OAT, SEC23A, GPD1L, EIF5A, GLRX3, TIMM8A, PRKAR2A, RAD9A, ADCK1, ECPAS, TMEM165, WDR89, EIF4E, TMEM63B, COG4, YTHDF1, TELO2, NUBP1, RPL14, NPRL3, NUTF2, RAE1, GET4, TBCA, TALDO1, LIAS, PSMD2, MED7, STXBP5L, QRSL1, EXOSC10, PUM3, METTL18, NDUFV1, ALKBH8, UBR7, DNAJB5, USP17L5, DLAT, IMPA2, URB2, MRE11, EIF5A2, RDH13, ZNHIT6, CLNS1A, WDR82, NUP85, SLC25A26, PPAT, NBAS, ALG3, ATP5PD, BRPF1, MARS2, ALG9, DRAP1, MAPK7, PCYT2, RPL27A, ZNF622, SGO1, DNA2, RPL10A, NFYC, POLR2A, RPS21, RIOK2, GTF2H2C, PUDP, RAB6B, MRPS25, PSMC5, IDI1, ORMDL1, HMGB4, ATP2C1, NMD3, EIF4G2, CYB5R5, RCHY1, LARS1, DPH7, SGTB, HMBS, SLC30A5, LARP1B, MTRF1, TIMM50, PLA2G7, SACM1L, COQ7, GLUL, PPHLN1, DRG1, AP2A2, SATL1, QTRT2, PEX3, RPS6KB2, SRP14, PIGX, GTF3C5, PGS1, YRDC, MRPS33, UTP6, TAF10, DDOST, GPD2, SCAF8, MTIF3, ADSS1, PWP2, NOL10, GMCL2, MORF4L2, LSM1, RPTOR, WDR5B, BRD4, DDX39A, EIF2B3, ZFC3H1, ZC3HC1, RINT1, H2BC13, ASPG, TXNDC9, DHRS3, THOC5, SRRD, PMPCA, COPS7A, KRI1, HID1, KPNA6, EMC6, SF3A1, CCNQ, GID8, EIF2B5, SLC35A3, AQR, DIAPH3, RMND5A, RCC1, PGLS, NSMCE2, ZMAT2, PDCD6IP, PUS7L, RBM42, FIGNL1, LSG1, ATP2B2, GFPT2, PSMB4, VPS45, NMT2, CKAP5, XYLB, PIF1, UBA5, POLR2H, NFX1, LIPT1, TECR, ARPC2, LTO1, RPE, ATG2A, ANO10, TKFC, SLC66A1, DHX15, RANGRF, DSN1, GATB, MTHFD1, SNRPD2, OGDH, PPA2, RFT1, SKIC2, PCNA, WDR55, MRPL27, USP39, ATP6V1A, EXOSC3, CAT, DHX35, HINT2, GCN1, PTRH1, DHX8, NARS2, CDC73, CTDP1, RANGAP1, MED17, MSRA, TPRKB, ALDH1A1, SNRPB, DTD1, LYPLA2, PDXK, POLG, YIF1A, DNAJA3, RBX1, PITHD1, ACTL6B, ALG11, PTDSS2, IPO11, POR, RBM8A, SRD5A1, AKR7A2, PPWD1, TGS1, DBR1, MRPL4, CLTCL1, FMO5, CTH, LEPROT, PHGDH, NEDD4, RPIA, BIRC2, MSH2, G3BP1, MEAF6, MYH11, MTF2, DXO, EFR3A, GLUD2, CDK2, SF1, LMAN1, CRCP, PRKCSH, SDHAF3, TPM4, PIGN, RIOK1, CSNK1G1, PSPH, GOT2, SRSF6, RAN, EIF6, AOC3, TWF2, GEMIN2, ALG6, PPIP5K2, ATAD2B, HEATR5B, SFR1, VPS52, UBTD2, POLE, SRP19, CPSF3, UROD, ERGIC2, AZIN1, SNRPA1, TAF3, PELO, TSNAX, FAF2, TRIP12, NUDT5, EIF4A2, MYL12A, AK2, EPRS1, NAGS, TYMS, GLE1, SMC1A, TAF2, FIP1L1, NUDC, MRPS35, COMT, IMP4, NCDN, PDP1, EIF3M, PPID, ACLY, CHMP1B, COASY, DDX54, MGAM, SMARCAD1, RPLP0, RNF4, IBA57, SLC25A38, TCF25, MAGT1, OPA3, SENP3, EXOC3L1, IDE, ORC5, NME3, SURF4, AVL9, PCSK9, RBM19, PIK3R4, STX6, CDC45, SEC11A, DUS1L, PPM1L, KHDC4, PLK1, TATDN1, SLC25A29, SLC31A1, AKT1, DDX49, POLR1B, MECR, SRP72, SWT1, DDX60L, HEATR1, CTAG1A, ACTR2, BDP1, GFER, SKIC3, SNX1, SLC30A1, DHCR7, FBP2, IPPK, UTP20, ATR, DIAPH1, KRR1, WDR59, TUBG1, NVL, SSBP1, VBP1, PARS2, PBLD, PNKP, ADRM1, SPOUT1, PSD4, TRMT2B, LNPK, BUB1, PDK3, YIPF6, DYNLT4, FAHD1, UBLCP1, STK38L, RPS19, TRAPPC10, TMF1, WDR46, DAPP1, HSD17B7, RAB8B, SGPP2, NSA2, SLC25A45, BRMS1, PAPSS2, GTF2H4, ABCB6, ALDH4A1, GINS4, OGFOD1, ANAPC2, VAPA, CWH43, CEBPZ, SRPRA, UQCR10, PPIL2, TMEM33, HDLBP, SNRNP200, PSMA2, TTR, COPG1, ATP5MGL, EEF1E1, EIF3A, PCID2, ATP5ME, BLTP2, SUPT4H1, SLC25A18, KDM5D, PSMA5, ANAPC1, SRM, TBL1X, ALPI, AP3S1, RAD23B, FDFT1, GMPPA, LYAR, PFDN5, PGAM2, PRKACG, FARSB, FBXO24, CLASP2, OSBPL9, PNPLA6, WDR75, TTC39B, CMSS1, ASPSCR1, NCAPG, WDR20, ERCC3, UGGT2, IQGAP2, MRPL43, POLR2I, HIBCH, DKC1, RPL32, MDP1, SDHB, DBI, SIN3B, DCTD, ACACA, BCS1L, RPL3L, ERGIC3, PEX5L, NPC2, CDC23, TRMT10A, TIMM13, TKTL1, HMGCS1, SMC4, BTF3, MED31, RPL22, NDC80, CSNK2B, PRMT3, NDOR1, ELP3, RPS27A, RPL35, SMARCC2, DMAP1, MED11, SNRPE, SRRM2, VAC14, SLC25A34, DDX23, GMFG, NIPBL, DGLUCY, TUBGCP3, MCMBP, RPF2, PBDC1, SBDS, SCO2, EAF1, TBC1D13, PCNT, SIRT2, FA2H, DRG2, TEX10, ATP5PB, OVCA2, MRPL47, SMAP1, SMC3, RPA3, DHX57, METTL21C, AMT, PRKAB2, IGBP1, POLR2F, NCBP1, EMC3, OSBPL11, PSMB2, APEH, RRP9, LSM7, PRPSAP1, ZNRD2, PLS1, MRPL15, PRUNE2, LMAN2, GET3, APTX, VPS41, PEX1, TSN, RFC4, DIP2A, GNAO1, PSMD7, LIG1, CDK12, ADAD2, SETD2, PHB2, DNTTIP2, C1D, COPS4, NSMCE3, HTRA2, TMEM87A, RPS6, GOSR1, CHD2, DCPS, ATP6V0C, ALAS2, MAU2, TIMM9, ZNF598, U2AF2, PLA2G4C, NOB1, DARS1, KARS1, SEH1L, H2AB2, PHF5A, PGM2L1, SPTLC1, DAP3, SEC61B, CUL3, PNN, H4C16, COPA, NCBP3, SMG6, DENND11, RABGGTA, UBAC2, ACSL3, GINS2, PRC1, EIF2B1, HM13, HSP90AA1, TSTD2, YIPF1, SLC25A40, TFIP11, HDAC10, STOML2, ENPP4, SUCLA2, CDS2, SEC24A, TCEA1, CDC40, ALG5, IPO5, NUP214, RANBP9, MTPN, NPRL2, TRIP10, GGTLC2, RIF1, AIMP1, RPL36A, PSMC4, GPN1, GSK3A, CCDC47, SLC25A42, PPP1R7, NEMF, DAD1, NOP58, PSMD3, FARS2, ZUP1, AANAT, SV2B, EXOSC1, IARS1, FANCM, NSL1, UQCC1, SUPT5H, RPL30, PPCS, RAD54L, TBC1D12, STXBP2, NCAPD2, PSMD5, CDC14B, PDCL3, DLST, VARS1, TXNDC2, MAST1, MCAT, MNAT1, TIMM10, ISCA2, TBC1D20, RFC3, LYRM4, GOT1L1, NAA35, SNRNP35, IDH3G, GCK, RBPJL, EIF3G, GFOD1, SUB1, OSBPL3, ARMH3, DPP6, MIX23, COQ3, QNG1, PPM1G, ELP6, DPH6, POLR2L, RPS20, CTSA, RRM2, EXOSC6, CIAPIN1, MYO5B, PLPP5, VPS54, MRPS18A, GAR1, TRMT61A, MAN2C1, SART3, PI4KB, PDSS1, WDR1, SUDS3, WDR33, POLA1, TRPT1, ARPC4, PHLPP1, POLD2, SEC31B, PDE12, ANLN, ATP23, RHOB, SDHAF4, SAP30BP, LIPM, RPS23, PPIF, POLR3A, TMEM50B, NUP107, PSMD4, NEDD4L, COX16, PSMC6, PLD1, ITPA, CERS2, RABGEF1, MED27, ALDH1B1, DIS3L2, PEX7, DNAJC7, CDC37, PPIC, TRIAP1, POLE2, SEC61A1, SDHD, PTPA, NXT2, SYMPK, HHATL, TAF12, RPS3A, EIF5, MPHOSPH10, GTF2F1, MTRR, ENO1, VPS4B, CWF19L1, GNL3, CPA5, FXN, MED18, WDR26, IPO8, SMC6, AGMAT, SKP1, RRAGD, TAF8, SRFBP1, PTGES3, NIP7, NOP16, UROS, DNAJC1, AKT2, GPATCH4, EIF3D, THOC2, ALKBH1, POLR1D, PIGB, ORC1, EEF1B2, ESYT3, BMP2K, PSAT1, SSU72, NCBP2, ACSS1, GANAB, ABCB4, EDC3, DDO, RUVBL2, SNX4, ENTPD5, RTN2, PPP4C, INCENP, BRF1, PPIH, LEMD3, CLTB, CNOT2, RPS5, ATP6V0D1, RARS2, CLINT1, ROGDI, PPP1CB, CNPPD1, STK16, ZCCHC13, PEX6, ACSF3, RPL10L, NOC4L, PSMD6, RAD51, EIF1AY, RNF24, NHP2, TBC1D16, CDC5L, CCS, HARS2, USP10, NAA16, SLC25A32, VPS25, CHTF8, PLSCR4, DHX29, MED8, CPOX, NOL6, NUP50, KIF1C, ERCC4, IARS2, LIPF, SLC2A13, SNRPA, UNG, CTPS2, SIGMAR1, AP3M2, COPE, LEO1, MEMO1, SPC25, OAZ3, CDC42, EXOSC7, CCNB2, SMYD1, CZIB, ARHGAP1, ARL2, NUDT12, SLC9A7, ACTR8, PPP5C, EARS2, RPA1, PSMD13, NUP93, PSMB7, TIGD6, SLC35F1, TMX1, ETF1, GOLPH3, SLMAP, EIF1, PIGL, SLC36A3, CPS1, SLC25A28, SDHA, ATP6V1B2, DDX52, TARS2, SLC15A1, EMC4, DDX18, STX7, SMARCB1, EIF3E, XPO5, ATP6V1E2, OSBPL8, KIN, DYNLL1, GATA6, PSMA3, DPM1, MIPEP, EIF3I, SSB, PEMT, ATP5F1E, MYG1, EXOSC9, CDC16, MPV17, NSF, POLA2, POP5, PRMT8, RPS7, PTPN1, ATP5F1D, MIOS, TIPIN, VCP, AMPH, ACAP1, TRNAU1AP, RPLP2, TRAPPC4, CYCS, EIF3F, ADSL, HIGD1B, SUPT6H, BMS1, MAPRE2, CDK7, COPB1, WSCD1, FBXO17, AAK1, FDXR, POLR2C, PDHX, NOP2, ABCF1, HSPA1B, ABCF3, MGLL, PSMD1, TIMM23B, PPP3R1, REXO4, LEMD2, UTP14A, ATP5IF1, SENP6, SHMT1, RABAC1, TRMT1, BSDC1, SAR1A, NUP37, CDK19, PPP6C, STAMBP, SMPD2, BRD2, AP2M1, RBM27, PRKAA1, PUS1, CTR9, DPH1, PSMA1, OXSM, NAA20, UCKL1, EXO1, PAF1, ARFGAP1, RGPD4, SLC25A19, CDC7, DGAT2L6, ATP7A, MRPL28, SETD6, TARS3, LAP3, PIGK, CIAO2B, PHB1, SGF29, PSMB1, MRPS14, PGD, PABPN1, MMS19, LETM1, TBP, CSTF3, UBE3B, PLRG1, CFL2, UTP3, RAD50, POSTN, TAF5, DDX25, UGP2, ALG8, TBCEL, UTP23, MAP2K1, RBBP4, SUCLG1, MRPL54, CNNM4, CRYZ, SC5D, TSEN15, CNOT4, PSMD8, MRI1, ADK, SEC23B, GCH1, KIF11, POLR3E, ATG4A, PEX12, MRPS5, SLC11A1, UBXN7, TST, PGM3, PRDX2, PDHB, UQCRC2, RPS17, RMND1, ORC2, LTA4H, FHIT, RPL19, PIN1, STAM, TMCO4, CHAF1A, TRAPPC9, XRN2, TRUB1, NAA38, PFDN6, GTF2H5, LSM2, TCIRG1, MYO1E, PSMD10, PCF11, FLAD1, MRPS9, UQCRC1, PDHA2, ARFGAP3, IDH3A, ATP9B, NUP205, ADAT3, ZC3H15, SAC3D1, NSDHL, SLC12A9, BUD23, RPS9, ACTR5, PGAP1, RSL1D1, SLC13A4, ATPAF2, CYC1, TLCD4, RPS8, DROSHA, ASH2L, MTREX, GSS, CAP2, RTN4IP1, FITM2, TRNT1, UBA3, TOP2B, ATXN10, ELL, DERL2, HSPA14, NUP133, ACTN1, MAT2A, PLAA, INO80C, PRPS1, GSK3B, GFOD2, IPO9, FARSA, MRPL16, MAP3K4, CDK11B, PIGT, TNPO3, ERO1B, ALG1, DDX6, DNM1L, UBE2K, BCAS2, WDR74, NUP153, POLR3D, HSF2, MCM4, RPS28, OXA1L, MFN2, SPTSSA, TTC7B, MYO5C, NEK10, HSPD1, RHOA, COA5, SURF1, RFC5, RBM28, DNAJA1, USP8, USP6NL, CCT2, EMC2, DMXL2, RPAP2, HSPA4L, DTYMK, STRN4, ACTR3B, ZNG1F, SNRPF, YME1L1, TTC4, PKMYT1, HRAS, SREBF1, PPP2R5B, RPS13, PRODH, GINS1, NAA11, ME1, MED10, WDR18, SETX, PDIA3, DDHD1, EEF2, NMNAT3, NOP56, NUDT8, NCAPH, CCDC90B, RPA2, ERLEC1, MRM1, SCD, MCM7, TSC1, SLC26A7, TYW2, COPB2, DHX16, GET1, GDA, RBM39, SETD3, RPS29, APRT, PIPOX, BUD13, ITSN2, WIPF2, RPL5, CYP26B1, EIF2A, CYBB, NMRK2, UBN1, RRAGA, TSEN54, RABGGTB, PRPF39, RPSA, MTIF2, MRPL46, PSMA6, PPP2R2B, HLCS, TTI1, CSNK1G2, SRCAP, ARHGDIA, CACTIN, CHD1, IPO4, PDCD5, MOSPD2, TBCB, EEF1A1, GTPBP4, BHMT, MCM10, RPL9, TPP2, PDPK1, LDB1, PMM2, CWF19L2, ABCE1, RNF126, COX5A, ACTR6, DHRS7, CUL1, HDAC1, XPNPEP3, RPL12, PIP5K1B, POLH, COX5B, NPEPPS, U2SURP, VPS11, TOMM70, CCNH, CALM2, RPL38, RABIF, RPL23A, POLR2D, COQ5, MYL1, ASMTL, HTATSF1, VARS2, ERG28, IMMT, MOB1A, PPP2CA, PGRMC2, DDX46, CARS1, ATP6V1G2, HNRNPM, DIS3, COG3, ATP5F1C, MRPL40, AFG2A, MDH2, NAPRT, EXOSC5, TFB1M, HSDL1, MCM6, SRPRB, ARG2, TANGO6, NUP58, BRD8, EIF3CL, PIWIL4, DMTF1, GLO1, VAMP4, FIS1, CD2BP2, CNOT8, PFDN2, VDAC3, CHKB, TRMT5, PPTC7, SEC22A, SNF8, URB1, CS, AMD1, PPP2R1B, VTI1B, INSIG2, PIK3C3, THOC7, UNC45A, YWHAZ, CDIPT, TMED10, NADSYN1, RRP1B, MGMT, MRPL19, ETFB, PPA1, STX18, IGHMBP2, RPL21, GPN3, AP2B1, MRPL23, PRR5, EIF5B, DLD, ALYREF, DHX38, SURF6, RBKS, COQ6, DHDH, ISCU, RPS24, PLA2G4E, SEC16A, RFC1, ATP5F1A, TTLL2, ANAPC5, MPHOSPH6, CYB5A, TAMM41, AASDH, EIF2AK4, MIMS2, PEX10, DMC1, COG1, SMNDC1, RIDA, UBE2G2, IMPACT, NOA1, THG1L, CLIP2, FPGS, C1orf35, GABARAPL2, UTP15, TUFM, SNRPB2, AP1S3, SNAP25, CCT5, RPS2, MRPL49, PSMC1, EXOC7, MED21, RRP15, SND1, DCPH1, NTMT2, MRPL13, CSNK1D, ORC3, ACO2, RFC2, PPME1, GRWD1, UBE2D4, GLMN, LIG3, IPO13, HSPB6, MED1, MED4, MYH9, MDM4, ENTHD1, PPOX, KTI12, USP7, RPL27, CSE1L, ACP6, PFKFB2, EIF2S1, SLX9, AHCTF1, GRTP1, MOGS, CHMP3, ABCB7, RPL15, TTI2, WDR4, WDR24, MDN1, UCHL3, KPNA5, ETFDH, SOD2, STAM2, PAN3, NIF3L1, DBNL, RFX3, ZNF593, PEX14, PI4KA, RAD52, EIF2S2, SORD, ETFA, DUS3L, USP45, HCCS, ALDH5A1, RER1, DDI1, PISD, SLC39A1, SLC7A14, RPAP1, METTL6, COX6B1, EIF2AK2, CHMP4B, TUBA1C, FEN1, MCM2, COG5, ALG2, YKT6, SLC25A21, CCT6B, RFK, CDK5, USP14, GART, KIF5B, MED6, MVK, UBR2, DEGS2, PSMD14, BOLA1, CCDC12, LTV1, NDUFAF1, RAD21, GRHPR, PPP1R2, SF3B1, RNMT, TSR1, APIP, GPS1, NDC1, RBM22, GCLC, TSFM, TIPRL, NSUN2, H3C2, NUP188, EIF2S3B, PRIM1, SNW1, DCLRE1A, NFU1, RPF1, SUPT3H, PSMC3, H6PD, EEF1AKMT2, UBA7, PAN2, IMMP2L, ERN1, LCMT1, GTPBP10, MRPL17, NLE1, MAP2K2, SUPV3L1, RPL11, RPLP1, RBM3, PTPN2, MAGOH, WDR43, ELOC, UTP25, NIT2, NFS1, ENY2, NOL8, EXOSC4, CALML5, POLR3B, AFG3L2, POLR1G, TCP1, CLP1, AMPD1, PSTPIP1, RPS14, SDHAF2, SIN3A, SLC35C1, MRPL11, CENPT, RTF2, OSBP, MOCS3, ATXN2L, STIP1, TAF9B, STK25, NUCLEOLIN, DDX24, POLR2E, ELP5, PRKCQ, CCT8L2, PPP4R3A, RPS4Y2, PAPSS1, POLR3F, ABHD4, BAG1, RPS3, RACK1, CTU2, RPL34, PRKAG2, PGK1, IDH2, SEC61G, URM1, TXNL1, RHOT1, ATP13A5, ALDH18A1, MTO1, COPS2, NARS1, MED14, MAF1, EXOC5, PAK1IP1, PSMD9, TREH, ACAP2, ATIC, TBL3, SUMF2, EPS15, MVD, LSS, LTN1, SLC25A41, AURKA, LCMT2, RNF113B, NUDT3, TNPO2, MAD1L1, PRPS2, NUP155, GPI, STT3B, UBXN2A, CCDC124, TERF1, DDX51, NUP35, SLU7, PA2G4, CDC123, KDM1B, SMARCC1, MAEA, ZCCHC7, RWDD1, SH3YL1, ATG7, AASS, TSG101, GTF2E2, BCAT2, TPR, SLC26A3, MRPS12, AAMP, RCL1, SRP54, PABPC1, RBBP5, TMEM97, CCT7, CRYAB, TRAPPC8, RPS4Y1, STX11, PHF3, UBE2H, SLC39A13, KPNB1, TUT4, THYN1, DCP1B, TSR2, RNF10, GTF2A1L, HACD1, MINPP1, GLRX2, YEATS4, PAICS, SAMM50, CHTF18, TAF6L, SNX7, CCT4, MTOR, VPS33B, CERS6, GSPT1, PIGG, MCTS1, ARPC1A, HUWE1, BOP1, PGGT1B, SLC25A6, SQLE, ADD1, ZNHIT3, POLR1A, MRPS2, PUM2, PAPOLA, PES1, DHPS, UPF1, SLC35F6, FBL, KDM4D, SUPT7L, TTC27, HSPA9, OTC, RRP7A, PSMB3, RECQL4, LUC7L, RABEPK, COQ10A, SNU13, LONP1, MSI1, NCS1, HSPA8, CANX, METAP2, RBM25, EXOC6B, PRDX5, COQ4, SLC25A3, DARS2, KAT8, MAPK11, GTF2H3, CRISPLD2, IVL, CNOT3, DNLZ, WRNIP1, ACAT1, GSR, IPMK, BYSL, GTF2F2, PFDN1, DDX56, PBRM1, CPSF1, PFN4, TBC1D22B, CBS, PKM, SET, SRSF2, NOLC1

Column: supp_M112.023754_mcp.M112.023754-14.xls-Orthologs_with_protein_levels-Unnamed_2
Caption: Supplemental Data
Genes (1622): PTGES3, ENO1, IMP4, SMARCAD1, PPP2CA, EXOSC5, POLD2, SDAD1, SLC30A1, PPM1G, CPSF2, ETF1, ADHFE1, OXA1L, RPL38, FXN, SNRNP200, RPL6, MSH6, SPR, SPTLC2, TKTL1, RPL12, CSTF2, EARS2, UBE2M, UQCRB, TFB1M, YEATS4, GTPBP4, RPA3, GTF2F2, G6PD, POLA2, BUB1, GTF2B, PRIM2, RIDA, REEP5, THUMPD1, MCM7, GTF2H1, PAN3, HTRA2, EXOSC1, RPL31, TRRAP, AAMP, RHOC, HSDL1, GNL2, DDX3Y, VARS2, FPGS, CCS, NOM1, COG8, PTPA, ALG2, PFDN4, ALG5, VPS45, ENO2, RPL9, IPO11, CCNH, INO80C, ANO10, SSU72, ELP1, IVL, CHD1, ATG2A, POLR3E, ATP5F1C, TWF2, HEATR1, RPF2, ADSL, SRP9, RRP8, CWC22, LMAN1, DDX52, HCCS, POLR3A, MON2, HDLBP, PCYT2, RBM25, ATP6V1C1, PSMD6, GID8, PRDX5, MTIF2, RPS16, IPO13, TSG101, DKC1, RB1CC1, ITPA, YWHAG, RAD9A, NSF, MRPL33, TATDN1, BIRC2, MED20, MRPL49, VPS4B, RPS20, GOSR2, GTF3C3, IMP3, PDP1, CDK7, MDH2, FARSB, TAF5, RAB5C, SCAP, RARS2, UBXN2A, DIS3L2, POLR1A, TAF2, H3C2, DHX35, ZNF593, ETFA, PHF5A, RPE, AP1G1, EEF1B2, VPS13C, EMC4, SF3B1, MRPL44, RNF10, MTPN, TNPO3, ATR, MBOAT2, GTF3C2, AHCY, EXOSC6, OGDH, PAPSS1, UTP11, NOB1, POP4, FCF1, STX18, STRN4, TUBG1, NCS1, NOP16, ATP7A, ALDH5A1, DDX23, GFM1, NAA38, SNU13, DHRS7, ARFGEF2, NCBP2, RCC1, TMED2, NSMCE2, CSE1L, MORF4L2, POLR2B, PPA2, CFL2, DAD1, PA2G4, ELP3, TUBGCP2, RPS7, RPTOR, COX5B, RSL1D1, MRPS2, MED6, PRPF6, NUP85, RHOA, TRUB1, TANGO6, MRPS12, UBE2V2, YKT6, MED18, RAB11A, CHMP4B, GPD2, CDK9, RUVBL1, PITRM1, RPS27L, EIF2B1, NUDT12, DENR, PRC1, SDHB, RPS28, WDR75, HIBCH, SPCS2, GLRX5, LRRC57, CNNM4, ISCA2, HNRNPM, SURF4, POLR1F, SPCS3, FIS1, AASS, DRG1, HUWE1, CNOT2, ING3, ACO2, TRMT6, DDX56, RPA2, CDC23, RUVBL2, PHLPP1, MSH2, AMPH, SRR, SUPT7L, SLC25A1, RRM1, SEC23A, COPG1, PABPN1, PSMC4, RPL15, NUP54, PSMC5, USP39, SLC30A5, SEC22A, ENTPD5, ATAD1, TOM1, USP5, PRMT5, POLR1D, DDX49, NUDT3, LTA4H, SPC24, POR, COQ8A, PDXK, TCF25, YRDC, NOC4L, UQCC1, PDK3, GPN2, DUS1L, PIN1, PRPF8, PPP4C, ARF3, KTI12, DNAJC17, PWP2, TELO2, MTO1, FDXR, TBCA, GPCPD1, RPL18, CHCHD4, YME1L1, DTYMK, VPS26A, EIF2B2, MYO5B, TIGAR, ERCC2, PSMD7, PPOX, RAE1, CRYAB, CAD, ISCA1, HIRA, PSMD10, ERO1A, NIT2, HDAC10, PDIA3, ERLEC1, LENG8, CDK5, NUP62, INO80, EIF3B, CKAP5, ATG3, DOHH, MTHFS, ATP6V0C, PABPC1, UAP1L1, NOL12, ARPC3, UTP23, DUT, EXOSC9, UBE3B, POLR3H, EIF2AK4, PPIF, PPP2R1B, USP8, MRM1, EMC1, NASP, LEMD3, POLR3D, EFTUD2, USP4, IPO8, TRAPPC4, LSM4, QRSL1, SPC25, FH, OGFOD1, EIF1, RPL10A, GOSR1, CCT7, TEX10, IMPA2, ZFYVE16, SRCAP, UBA5, STXBP2, ALAD, CTDP1, C1QBP, GPI, PSMB6, HSPE1, RPL14, RBM28, PFAS, RAB8B, DHX38, HDDC2, TRMT112, PRPF39, MTAP, ISCU, HSPA1B, CRYZ, GIGYF1, ACAT1, PFKFB2, BCCIP, EIF3G, DBR1, INO80B, PSMD1, SKIC2, IDH2, TARS3, PFDN6, SUPT6H, TIMM17A, SIN3A, NPEPPS, GUK1, AARS2, MRPL12, EXOC8, SLC25A40, MRRF, RAB1B, ATP5F1B, ARF6, PEX3, IDI1, NOP14, MRPS9, DNAJA1, SAMM50, PRKAR2A, TOMM22, PDXP, ALDH4A1, RICTOR, TMEM97, VPS54, COX5A, NEMF, CAMKK2, LSM7, ATP13A1, SMARCC1, WIPF2, SGK3, TSR1, DAP3, UQCRC2, TAF6L, PAN2, PNPLA6, ADK, SNRPD1, MRI1, TOMM70, PDS5B, ATP6V1D, OSBPL10, RSL24D1, MRPS25, AKT2, ERMP1, SUCLG1, PELP1, DXO, SIRT1, ATP6V1H, WARS1, POLA1, OAT, RPLP0, SKIC8, PPID, CPOX, TMEM33, RPL27A, PFKFB3, RBM3, PAICS, GPN1, PANK4, ZNF622, PI4KA, TAF9B, EMC2, MRPL1, ZC3H15, RPS12, IDE, MRPL17, NOP9, SET, BNIP1, MRPS18A, PDPK1, HYOU1, YIPF6, SGF29, TRNAU1AP, PAK3, IGBP1, ALG8, RPL13, AHSA1, UTP20, NUP58, AFG1L, DDX6, NUP153, ERGIC2, CENPI, ALG11, LEMD2, HEATR3, CYC1, MAPK7, CLINT1, RRP12, POLR2L, CHEK2, RPL18A, DIMT1, NUS1, RPL17, IARS1, MTHFD1, GANAB, NOP56, MOCS3, MAEA, GLE1, UBE2K, VPS28, GINS4, DDX51, RFC3, CDS2, CARS1, WDR1, ASH2L, CCT3, LARS2, MRPL23, PKMYT1, PRPF40B, MRPL46, UTP18, OLA1, XPNPEP3, WDR26, MDP1, H2AZ1, ATP5PB, PRKAB2, DCP2, COG5, MRPL16, DLST, RBKS, SRPRB, RIF1, CKS2, WDR46, DCP1B, PIK3C3, MAD1L1, NOP58, COPB1, TRAPPC10, MED22, THOC7, MED11, DNAJC2, TMEM87A, TYW3, DNAJB5, BDP1, NUP205, LIG1, ACACA, IARS2, TTC4, RDH13, THOC3, HMBS, METAP1, PDCD2, PARS2, CERS2, ATIC, AP2M1, OSGEP, UCHL3, SUPT16H, RBBP7, TRIP12, EXOC6B, WDR5B, GCLC, VPS33B, TRAPPC9, GTF2A2, NCBP1, UBA2, NADSYN1, ALKBH8, CDC45, RPL27, BTAF1, FDPS, NAP1L4, SF1, MVK, PSMC1, PHB2, SUCLA2, CDC16, POLR3B, PPAN, DCPS, TMED10, MAF1, DDHD1, DCPH1, TCIRG1, MINPP1, COPE, MED17, NFS1, PYCR3, DDX18, RNGTT, DCAF13, HLCS, UPF2, RHOT1, UTP25, GLO1, PCF11, ELP5, BRIX1, RPL30, UQCRQ, UBR1, COX6B1, HSPA14, RRP15, RACK1, TBL3, LETM1, YWHAZ, XRCC5, BRF1, LNPK, ACTL6A, NFU1, PIGO, SRP14, PC, ACTR2, ATP5F1D, PSMD8, GMPPB, WDR4, PSMB3, NCAPH, PPP1CB, DDX27, DNAJC1, TAF8, UTP3, GCSH, COG1, ZNG1F, MRPL47, RANGAP1, IPO4, CCNB2, BOP1, PSMA1, SAR1A, DARS1, RABAC1, ABT1, GCN1, UNG, PLD1, RPS19, EBNA1BP2, RPL35A, SYF2, ATXN10, CAT, PDCD6IP, CYB5B, MSMO1, UBE2G1, AK2, KIF5B, POP1, UBQLN2, SMC2, ABCB7, NSUN2, PSMD3, NAA50, ATP6V0D1, ERGIC3, CNOT3, GOT2, AP3D1, PCNA, SKIC3, NAA35, SEC24A, CNOT9, MRPL3, MRPL13, PSMA2, EIF4G2, CNOT6, ACTR6, HSPA5, DNPEP, KDM4D, PUM2, TMED5, RPS23, MAPK14, CDK12, HSPD1, XRN2, THADA, MSRA, SNRPA1, NCAPG, TRPT1, DUS2, RPS3A, NAPB, HACL1, RFC4, ERCC3, SMPD2, EXOSC10, NAT10, CTSA, MED7, BTF3, CS, POLE, PBDC1, GNAO1, PPTC7, UBXN7, PPP2R5B, ARPC1A, PSMD11, DDX55, NUP107, WDR55, POLR1H, ORC6, ADRM1, DDI1, PTRH2, POLR2G, NOL9, SUN2, EIF6, RPS2, CHD2, CDC5L, SF3B2, RPIA, XPO5, MECR, PRPSAP1, ADI1, SNAP91, RPL11, RPS8, AGPAT1, CMSS1, STT3B, GRHPR, NACA, SKP1, DMAP1, HARS2, RPS15A, MCM4, SEC63, STX8, PNPO, HK1, PPIC, MDN1, RMI1, SIN3B, TIMM50, NUP35, HMGCS1, RPS13, RPL13A, ALG1, FTSJ1, MLST8, SETD3, MOGS, AFG3L2, PDCL3, RPL26, PUS7L, NIP7, IAH1, MTOR, ATP5PO, PRIM1, TADA3, DCXR, POLE3, SCAF8, COQ5, SSRP1, FBL, WARS2, ATPAF1, PSAT1, PGK1, ANAPC1, TALDO1, COPB2, PGM3, NUTF2, FNTA, POLRMT, TIMM44, PRKAA1, HTATSF1, EXOSC3, CDC37, LTV1, NIFK, UROD, BUD23, EPS15L1, NSDHL, NLE1, DPH2, PPP5C, GSR, SUPT5H, NMD3, SLC39A1, MARS2, MAP2K1, WDR33, PAF1, URB2, CENPO, CORO1C, SQLE, GABARAPL2, GBF1, GORASP2, PSMD4, MYBBP1A, COX6A1, CERS6, DDX31, ORC3, MRPL15, FLAD1, TPRKB, MRPS16, EDC3, NOC3L, RPA1, UBLCP1, IDH3G, POLR3F, SRP72, RBM34, ATP5F1A, XPO1, APRT, VARS1, EXOC1, CYB5A, SF3B4, PIGS, PDHB, CYB5R1, NEDD8, GET4, TUBGCP3, SRP68, NUCLEOLIN, TUBA1C, RTN4IP1, PES1, LONP1, PPP4R3A, ATP6V1A, DIS3, EIF3I, VCP, ADAT3, PCBP1, PRKCSH, TST, ZMAT2, ATP2C1, IPO9, STAM2, ELOVL5, IMMT, RPS24, SUPT4H1, ATXN2L, CZIB, ARPC5, LARP1B, CLASP2, EXOC7, NOP53, CWF19L1, ALYREF, CNDP2, MAT2A, TAF10, SEC24C, EIF2S1, SNX7, MNAT1, PSMD14, PPP6R3, RBBP4, PFDN2, MRPL19, EIF4B, NOL6, REXO4, USO1, EXOSC8, MED10, ORC5, GAR1, CYCS, PSMD12, CRYM, LEO1, EIF4E, PRPF18, PTGR2, GTPBP10, TAF12, TP53RK, NOA1, SLC25A3, EIF5A, CLPB, RPL35, VAC14, PPAT, YARS2, NARS1, EIF2B5, COASY, ZNHIT3, EXOSC2, SOD1, TNPO2, WDR43, YIF1A, TPM4, GPN3, BCAP29, AAK1, PSMA4, RPS27A, DLD, RPLP2, RPAP2, ATG7, SNX4, NHP2, WDR36, OSBPL3, DHX15, PAPSS2, RWDD1, WDR18, SEC11A, PAPOLA, SNRPD2, NOC2L, PBRM1, MFN2, GRWD1, MIPEP, BRD4, NAP1L2, DRAP1, CDC123, SLC7A2, CHMP3, ELP2, NUP93, NME3, TTI1, POLE2, WDR12, PCNT, POLR2E, CDC42, PDCD11, UMPS, ATP5F1E, PRPS1, EIF3J, ORC4, DNTTIP2, AFG2A, UROS, SRP54, CMPK1, PFKP, RIOK1, GLUD1, LSS, DHX16, ZCCHC7, DBI, CAPZA2, GSS, EEF1A1, RPSA, STAM, AURKA, UNC45A, NUBP1, URB1, POLR2A, PSPH, ZMPSTE24, CHTF18, PLRG1, CSNK1D, ASF1B, SNRPF, BYSL, RPS5, NAXD, GTF2H4, SMARCB1, RABIF, DPY30, CIAPIN1, PSMB8, GTF2H3, METAP2, SF3A3, PPP1R7, CHMP2A, NUP98, PKM, PRPF31, FRYL, KPNA6, CAPZB, RANGRF, PRPS2, RPAP1, BRD2, COG3, MRPL27, DYNLL1, SSB, PPP3R1, ARMC8, NUP133, SNRNP35, ASCC3, LSM6, IWS1, EIF2B3, VPS25, CDC7, EFR3A, EIF2A, VTI1B, ETFB, LCMT1, AP3B1, SRFBP1, CTU2, DPH1, SLX9, SUPV3L1, TXN, PRPF4, ARFGAP1, DCAF7, PGM2L1, HIP1R, TRAPPC1, SEC13, PSMA5, GOLPH3, MCM2, TOP1, SNRPB, HSPA9, UQCRH, PHF3, RMND1, SNX1, RRP9, SMARCA4, KYAT1, WDR82, COPZ2, RPL24, EPRS1, ESYT1, ATPAF2, SRSF6, RPL7, PSMD13, RPN1, HINT2, HNRNPUL1, BRMS1, EXOSC4, GART, FIP1L1, MIOS, FBXL20, TAF9, KPNB1, TRAPPC8, DDX5, SRM, PPCS, PLPBP, MED21, ALG6, RPS3, STK38L, DUS3L, CEBPZ, NBAS, COPA, TARS2, DHX37, AKT1, CRNKL1, MYH9, CSNK2B, MRPS5, NUDT5, GALE, PHGDH, HLTF, TOP2B, NARS2, ATP6V1B2, USP14, RNMT, WDR48, FAF2, ARPC2, RIOK2, RNF40, POLR2D, PEX1, CPS1, RRM2, RPL10, DNM1L, POLR2F, NDC1, VPS35, CCT4, DHCR7, SHMT1, TBC1D8B, ABCF3, TBP, PDHX, SOD2, CARNMT1, MRPS7, WDR89, GSPT1, SYNJ1, PSMB1, SETD2, AP2A2, RPN2, CYP51A1, MAK16, SEC16A, GET3, PSMC3, GTF2E2, DPH6, DENND11, SGTB, PLK1, RPL4, DRG2, SRPK2, TIAL1, SCYL1, ARG2, MSI1, MMS19, DDX47, NUP188, PUS3, DBNL, DSN1, RPL5, PHB1, ACSF3, DNAJC19, PPME1, VPS18, NADK, ALDH18A1, RAD23B, TCEA1, LTN1, NMT2, LSG1, SETX, ERG28, FBXO17, RHOB, SUMO1, SEC61A1, CHAF1A, RER1, POMP, CNOT4, VPS29, MAGT1, BCAT2, MRPS35, PSMA7, HSCB, SACM1L, SEC62, ASMTL, ALG12, HPRT1, PDCD5, TBCEL, ABCF2, NVL, CUL3, EEF1E1, ACTR5, UBR2, AIMP1, PSMD9, PGGT1B, POLR2I, GTF2F1, AP3M2, BSDC1, NDC80, TPT1, MAPRE2, TTC27, SMC1A, GNL3, MSTO1, SLC25A26, DDX24, VPS13A, SEC61G, PELO, DHDDS, NAE1, SEH1L, ACSL3, DIP2A, SPOUT1, EIF2B4, CDC50A, PFDN1, UTP4, NOL8, MED1, SF3A2, STK38, ABCE1, DHPS, HAT1, REXO2, RPS25, CRCP, UBE2D4, RBM22, RPL36A, DLAT, MPHOSPH10, ATP6V1F, THNSL1, IDH3A, RPP30, NOL10, ARPC4, RFK, RPS15, MRPL28, ALDH1B1, MRPL22, NGDN, SHQ1, EXOC5, RAN, MRPS14, TRIP10, OSBPL11, MCM3, OSBPL9, ORC2, CNTRL, UTP6, GTF3C5, MAN2C1, ENOPH1, RANBP9, H6PD, ATP5PD, EMC3, SF3B3, KARS1, PINX1, UPF3A, ESF1, PIK3R4, SPTLC1, PPIP5K2, ELP4, PTDSS2, PEX14, OSBPL8, GFER, USP10, MRE11, MPI, PCID2, NUP155, VPS53, TRMT1, PNO1, ACTR8, HEATR5B, PSMA6, CPSF3, TAF4, RPL19, SRP19, TMF1, MRPL40, BUB3, HSPA8, PLA2G4A, XPOT, YJU2, UBE4B, PNP, CIAO2B, NOLC1, TSR2, ESYT2, GDI1, GALK2, MAU2, RPLP1, LARS1, URM1, PI4KB, HDAC1, MOSPD2, PGD, GAMT, ASNS, PMPCA, CDC73, U2AF2, TADA1, SIL1, IPO5, GUF1, UQCR10, POLR1E, EIF4A3, CLTCL1, EXOC4, FEN1, RFC5, AP3S1, PISD, CCT5, RPS29, EIF4A2, BMP2K, PTPN1, RPS26, SLC25A6, PFDN5, EXOSC7, IST1, NPLOC4, TRAPPC5, MYO1E, ERCC4, AVL9, NDOR1, TBC1D4, GMPS, STAG1, RPL7A, SRPRA, DDOST, SBDS, CAP2, MED14, UTP15, MRPS15, RABGEF1, MED8, PSMB4, DDX54, VPS72, RPL36, PLS1, TERF1, SMC5, ASPSCR1, CLIP2, BUD31, POLR3C, PSMB2, FAHD1, DDX39A, UBN1, TBL1X, RABGGTA, RANBP3, TIMM10, MRPL41, MED4, CHN1, KRR1, OCRL, CPSF1, TIPRL, TECR, POLR1C, RPF1, SMARCC2, SART3, DCTD, METTL1, VPS11, DTD1, CUL1, H4C16, SCO2, RPS10, RAB7A, VAMP4, CAB39, RPS9, RABEPK, RPS17, THOC2, POLR1G, LSM14A, CD2BP2, RFC2, RPL23, RCL1, DMXL2, MRTO4, RRP1B, MCM5, XAB2, SAE1, SCD, SCYL2, G3BP1, SLC25A45, CLP1, COQ6, NSUN5, POP5, NAGS, TIMM13, AATF, POLR1B, CBS, NOP2, PLAA, CANX, ALG9, MVD, SEC61A2, AMD1, UGGT2, RPL32, PATL1, PGM5, MIX23, PAK1IP1, EIF3A, UBE2G2, ANKZF1, UBE2H, TRMT10A, ALG13, RPS18, TBCB, VBP1, RTF1, POLR2C, SCFD1, PSMC6, RAD50, VPS52, SDHA, SUPT20H, OSBP, RPL23A, LSM1, RPS6, WDR74, CSTF3, SFXN5, HSD17B7, CCDC47, TPI1, TM9SF2, PSMB7, RAD21, UPF1, MRPL11, CCT2, LPIN3, HRAS, PIGT, TCP1, RRS1, GLMN, RPS21, POLE4, FARSA, GFM2, LCLAT1, RHEB, ADA, PSMD2, CSTF1, UTP14A, DARS2, DNAJA3, FTSJ3, ELP6, UQCRC1, RBBP6, BUD13, OXSM, APIP, ORC1, EPC2, NSA2, CSNK2A1, KRI1, EPS15, FECH, RPS11, NPC2, PRPF3, GLRX2, POLR2H, PHF12, COG4, IMPDH2, XPNPEP1, GRAMD1B, GPD1L, DR1, ASS1, TYW2, RRP7A, CLTB, PAM16, PPA1, DPM1, NIF3L1, AP2B1, LSM2, CDK2, HM13, DPH5, VPS36, GLRX3, THG1L, EIF2S2, NAA20, RPL21, PSMC2, CSNK1G1, GTF2E1, METTL18, BMS1, EIF5, CDIPT, PASK, PPP6C, IGHMBP2, ITSN2, TBC1D1, NPRL2, MRPL4, NSL1, RPS14, DHODH, PGS1, MRPL54, PWP1, TRMT5, TRMT61A, TIMM22, NAA25, PRDX2, CNOT1, GLRX, DDHD2, XYLB, UFD1, BIN3, MEMO1, PSMA3, NEDD4L, BCS1L, POLD1, ARHGDIA
